Gene lists read by software from the paper's tables and supplementary files (Rummagene). Names were converted to human gene symbols, whatever the organism studied; row order is not kept.

Genes (9): ETS1 FOXC1 FOXO1 SOX10 FOXC2 ELSPBP1 ETV2 SMARCA4 MEF2C
Column: 12861_2016_Article_127.nxml--Protein
Caption: to a GLI2-specific Mef2c gene element. a Anti-Flag immunoprecipitation in nuclear extracts from day **3**  A selection of proteins that associate with the Mef2c geneBRG1MEF2CMyoDE12GATA-4GATA-pISL-1ISL-pSOX10BindingSiteETS1ETV2FOXC1FOXC2FOXO1

Paper: PMC4970297
